Source: Rummagene, which extracts columns of genes from supplementary tables. Genes are given as human symbols even where the study used another organism, and not in the table's order.

Genes (38): CCAR2, EWSR1, FAU, HMGA1, HNRNPH1, HNRNPH2, HNRNPL, KRT17, NUCLEOLIN, PCCA, RACK1, RBM14, RBMX, RPL10A, RPL13, RPL14, RPL15, RPL18, RPL18A, RPL19, RPL21, RPL28, RPL30, RPL32, RPL34, RPL4, RPL6, RPS4X, RPS6, RPS7, RPS8, RPS9, RPSA, SNRPA, SRSF10, SYNCRIP, UQCRQ, YBX1
Column: 41419_2020_3095_MOESM12_ESM.xls-HCT116-Gene_names
Caption: Supplementary Table6

Genes (48): CCAR2, EWSR1, FAU, GGCT, H3-3B, H4C8, HMGA1, HMGN3, HNRNPH1, HNRNPH2, HNRNPL, KRT17, NUCLEOLIN, PCCA, RACK1, RBM14, RPL10A, RPL13, RPL14, RPL15, RPL18, RPL18A, RPL19, RPL21, RPL23A, RPL28, RPL3, RPL30, RPL32, RPL34, RPL4, RPL6, RPL7, RPL7A, RPS2, RPS4X, RPS6, RPS7, RPS8, RPS9, RPSA, SNRNP70, SNRPA, SRSF10, SRSF3, SYNCRIP, UQCRQ, YBX1
Column: 41419_2020_3095_MOESM12_ESM.xls-HCT116-Symbol
Caption: Supplementary Table6

Genes (43): CCAR2, EWSR1, FAU, GGCT, HMGA1, HNRNPH1, HNRNPH2, HNRNPL, KRT17, NUCLEOLIN, PCCA, RACK1, RBM14, RBMX, RPL10A, RPL13, RPL14, RPL15, RPL18, RPL18A, RPL19, RPL21, RPL28, RPL3, RPL30, RPL32, RPL34, RPL4, RPL6, RPL7, RPL7A, RPS2, RPS4X, RPS6, RPS7, RPS8, RPS9, RPSA, SNRPA, SRSF10, SYNCRIP, UQCRQ, YBX1
Column: 41419_2020_3095_MOESM12_ESM.xls-HCT116-Alias
Caption: Supplementary Table6

Genes (48): CCAR2, EWSR1, GGCT, H3-3B, H4C1, HMGA1, HMGN3, HNRNPH1, HNRNPH2, HNRNPL, KRT17, L3MBTL3, NUCLEOLIN, PCCA, RACK1, RBM14, RBMX, RPL10A, RPL13, RPL14, RPL15, RPL18, RPL18A, RPL19, RPL21, RPL23A, RPL28, RPL3, RPL30, RPL32, RPL34, RPL4, RPL6, RPL7, RPL7A, RPS2, RPS4X, RPS6, RPS7, RPS8, RPSA, SNRNP70, SNRPA, SRSF10, SRSF3, SYNCRIP, TRA2B, YBX1
Column: 41419_2020_3095_MOESM12_ESM.xls-HCT116-preferred_name
Caption: Supplementary Table6

Genes (17): ALB, ANXA2, DCD, DSC1, DSP, ENO1, GGCT, H2BC21, JUP, LMNA, NCCRP1, NUCLEOLIN, POF1B, RPL18A, RPL24, RPL26, SPRR2E
Column: 41419_2020_3095_MOESM12_ESM.xls-SW620-Symbol
Caption: Supplementary Table6

Genes (10): ALB, DCD, DSC1, ENO1, JUP, LMNA, NCCRP1, NUCLEOLIN, POF1B, RPL18A
Column: 41419_2020_3095_MOESM12_ESM.xls-SW620-Gene_names
Caption: Supplementary Table6

Genes (12): ALB, DCD, DSC1, ENO1, GGCT, JUP, LMNA, NCCRP1, NUCLEOLIN, POF1B, RPL18A, RPL24
Column: 41419_2020_3095_MOESM12_ESM.xls-SW620-Alias
Caption: Supplementary Table6

Genes (16): ALB, ANXA2, DCD, DSC1, DSP, ENO1, GGCT, H2BC21, JUP, LMNA, NCCRP1, NUCLEOLIN, POF1B, RPL18A, RPL26, SPRR2E
Column: 41419_2020_3095_MOESM12_ESM.xls-SW620-preferred_name
Caption: Supplementary Table6

Paper: PMC7584667
